Paper: PMC2795929
Gene lists read by software from the paper's tables and supplementary files (Rummagene). Names were converted to human gene symbols, whatever the organism studied; row order is not kept.

Column: 1753-6561-3-S7-S31.nxml--Unnamed_2
Caption: We initially selected **1**  Replication of association in multiple autoimmune diseasesGeneIL23RPTPN22IFIH1STAT4MST1KIAA1109PTGER4near TNFAIP3CCR6XKR6C8orf12C8orf13-BLKBLKPHF19near PHF19C5NKX2-3RSHL1UBE2L3SCUBE1
Genes (16): XKR6, SCUBE1, PHF19, BLK, IL23R, NKX2-3, STAT4, PTGER4, C5, RSPH6A, IFIH1, PTPN22, BLTP1, MST1, UBE2L3, CCR6
